Paper: PMC10236705
Gene lists read by software from the paper's tables and supplementary files (Rummagene). Names were converted to human gene symbols, whatever the organism studied; row order is not kept.

Column: 12967_2023_4076_MOESM9_ESM.pdf-0-TP53
Caption: To further understand the molecular influence of HER2-low expression, NGS results of 445/57**9**  Additional file 9: Figure S3. Mutation Profiles across Different HER2 Statuses in TCGA and FUSCC database. A. The difference in the high gene mutation frequencies among HER2-positive, HER2-low and HER2-zero subtypes shown by forest plot in the FUSCC database. The y-axis reports the genes with high mutation frequencies, and the x-axis reports the log odds ratio with 95% CIs. < 0 represents more mutants in the left subtype, while > 0 represents more mutants in the right subtype. B. The difference in the high gene mutation frequencies among HER2-positive, HER2-low and HER2-zero subtypes shown by forest plot in the TCGA database. The the y-axis reports the genes with high mutation frequencies, and x-axis reports the log odds ratio with 95% CIs. < 0 represents more mutants in the left subtype, while > 0 represents more mutants in the right subtype. C. The mutation rates of PIK3CA, TP53, PTEN, RB1, BRCA1 and ESR1 according to HR and HER2 status in the TCGA cohort. The P value was calculated by Chi-square test or Fisher's exact test based on the number of cases per group featuring the presence or absence of the gene mutation. D.TMB stratified by HR and HER2 status from our NGS and TCGA cohorts. The P value was calculated by nonparametric tests
Genes (21): ARID1A ATR ATRX BRCA2 CDK12 ERBB2 ESR1 FAT1 KMT2C KMT2D KRAS LRP1B NF1 PIK3CA PRKDC PTEN PTPRD RB1 SLX4 SPTA1 TRRAP

Column: 12967_2023_4076_MOESM9_ESM.pdf-0-TP53_1; 12967_2023_4076_MOESM9_ESM.pdf-0-TP53_2
Genes (22): ARID1A ATR ATRX BRCA2 CDK12 ERBB2 ESR1 FAT1 GATA3 KMT2C KMT2D KRAS LRP1B NF1 PIK3CA PRKDC PTEN PTPRD RB1 SLX4 SPTA1 TRRAP

Column: 12967_2023_4076_MOESM9_ESM.pdf-0-TP53_3; 12967_2023_4076_MOESM9_ESM.pdf-0-TP53_4; 12967_2023_4076_MOESM9_ESM.pdf-0-TP53_5
Genes (22): CDH1 ERBB3 FAT3 GATA3 HMCN1 KMT2C MAP3K1 MUC16 MUC17 MUC4 NEB NF1 PIK3CA PTEN RYR2 RYR3 SYNE1 SYNE2 TBX3 TTN USH2A VCAN

Column: 12967_2023_4076_MOESM1_ESM.docx-0-NTHL1
Caption: From November 20**1**  Additional file 1: Table S1. The 520 Cancer-related Genes Included in the OncoScreen Plus Panel
Genes (64): ABRAXAS1 ATM ATR BARD1 BRCA2 BRIP1 CCND3 CCNE1 CD274 CD79A CD79B CDC73 CDH1 CDH18 CDK12 CDK4 CDK6 CDK8 CDKN1A CDKN1B CDKN1C CDKN2A CDKN2B CDKN2C CEBPA CENPA CHD1 CHD2 CHD4 CHEK1 CHEK2 CIC CREBBP FANCA FANCC FANCD2 FANCE FANCF FANCG FANCI FANCL FANCM HLA-B MITF MUTYH MYCL NF2 NOTCH4 NT5C2 NTRK3 PALB2 PARP1 PARP2 PARP3 PCDH11X PIK3C2B PIK3C3 PLCG2 PPP6C PTPRS RAD51C RB1 RNF43 SLX4

Column: 12967_2023_4076_MOESM1_ESM.docx-0-BRCA1
Caption: From November 20**1**  Additional file 1: Table S1. The 520 Cancer-related Genes Included in the OncoScreen Plus Panel
Genes (64): CRKL CRLF2 CSF1R CSF3R CSMD1 CSMD3 CTCF CTLA4 CTNNA1 CTNNB1 CUL3 CUL4A CXCR4 CYLD DAXX DCUN1D1 DDR2 DICER1 DNAJB1 DNMT3A DNMT3B DOT1L EED EGFR EIF1AX ERCC1 ERCC2 ERCC3 ERCC4 ERCC5 GEN1 HLA-C MKNK1 MLH1 MLH3 MRE11 MSH2 MSH3 MSH6 MYCN NBN NFE2L2 NPM1 NUP93 NUTM1 PDCD1 PIK3C2G PIK3CA PLK2 PMS1 PMS2 PRDM1 PRKDC PTPRT RAD50 RAD51 RAD51B RAD51D RAD52 RAD54L RBM10 ROS1 XRCC2 XRCC3

Column: 12967_2023_4076_MOESM1_ESM.docx-0-RPA1
Caption: From November 20**1**  Additional file 1: Table S1. The 520 Cancer-related Genes Included in the OncoScreen Plus Panel
Genes (63): ABL1 ABL2 ACVR1B AKT1 AKT2 AKT3 ALK ALOX12B AMER1 APC AR ARAF ARFRP1 ARID1A ARID1B ARID2 ARID5B ASXL1 ASXL2 ATRX AURKA AURKB AXIN1 AXIN2 AXL B2M BAP1 BCL2 BCL2L1 BCL6 BCOR BCORL1 BIRC3 BLM BMPR1A BRAF BRD4 BRD7 BRINP3 BTG1 BTG2 BTK CALR CARD11 CASP8 CBFB CBL CCND1 CCND2 LTK MPL MYD88 NCOR2 NRAS P2RY8 PDCD1LG2 PIK3CB PNRC1 PREX2 PTPRO QKI RECQL4 RPS6KA4

Column: 12967_2023_4076_MOESM1_ESM.docx-0-RUNX1
Caption: From November 20**1**  Additional file 1: Table S1. The 520 Cancer-related Genes Included in the OncoScreen Plus Panel
Genes (63): MAF MST1 MYOD1 NKX2-1 NRG1 NSD3 PAK1 PDGFRA PIK3CD POLD1 PRKAR1A RAB35 REL RPS6KB2 RSPO2 RUNX1T1 SDC4 SDHA SDHAF2 SDHB SDHC SDHD SETD2 SF3B1 SGK1 SH2B3 SH2D1A SHQ1 SLIT2 SMAD2 SMAD3 SMAD4 SMARCA4 SMARCB1 SMARCD1 SMO SNCAIP SOCS1 SOX10 SOX17 SOX2 SOX9 SPEN SPOP SPTA1 SRC SRSF2 STAG2 STAT3 STAT4 STAT5A STAT5B STK11 STK40 SUFU SYK TAF1 TBX3 TCF3 TCF7L2 TENT5C TERT TET1

Column: 12967_2023_4076_MOESM1_ESM.docx-0-TET2
Caption: From November 20**1**  Additional file 1: Table S1. The 520 Cancer-related Genes Included in the OncoScreen Plus Panel
Genes (63): ACVR1 BBC3 BCL10 BCL2L11 BCL2L2 CCN6 CD74 CYP17A1 CYP2D6 DDR1 DIS3 DNMT1 DPYD EPHB4 ETV4 ETV5 EZR H3C2 MST1R NCOA3 NKX3-1 NSD1 PAK3 PDGFRB PIK3CG PIM1 POLE RAC1 RET RPTOR TGFBR1 TGFBR2 TIPARP TMEM127 TMPRSS2 TNFAIP3 TNFRSF14 TOP1 TOP2A TP53 TP63 TRAF2 TRAF7 TRIM58 TRPC5 TSC1 TSC2 TSHR U2AF1 VEGFA VEGFB VHL WRN WT1 XIAP XPO1 YAP1 YES1 ZBTB16 ZBTB2 ZNF217 ZNF703 ZNRF3

Column: 12967_2023_4076_MOESM1_ESM.docx-0-EIF4E
Caption: From November 20**1**  Additional file 1: Table S1. The 520 Cancer-related Genes Included in the OncoScreen Plus Panel
Genes (64): EMSY EP300 EPCAM EPHA2 EPHA3 EPHA5 EPHA7 EPHB1 ERBB2 ERBB3 ERBB4 ERG ERRFI1 ESR1 ETV6 EWSR1 EZH2 FAS FAT1 FBXW7 FGF10 FGF12 FGF14 FGF19 FGF23 FGF3 FGF4 FGF6 FGF7 FGFR1 FGFR2 FGFR3 FGFR4 FH FLCN FLT1 FLT3 FLT4 FOXA1 FOXL2 FOXO1 FOXP1 FRS2 FUBP1 FYN GABRA6 GATA1 GATA2 GATA3 MERTK MTAP NCOR1 NOTCH1 NSD2 PAK5 PDK1 PIK3R1 PPARG PPP2R2A PRKN RAD21 RHEB RIT1 TYRO3

Column: 12967_2023_4076_MOESM1_ESM.docx-0-GATA4
Caption: From November 20**1**  Additional file 1: Table S1. The 520 Cancer-related Genes Included in the OncoScreen Plus Panel
Genes (62): GATA6 GID4 GLI1 GNA11 GNA13 GNAQ GNAS GPS2 GREM1 GRIN2A GRM3 GSK3B H1-2 H2BC5 H3-3A H3-3B H3-4 H3-5 H3C1 H3C10 H3C11 H3C12 H3C13 H3C3 H3C4 H3C6 H3C8 HDAC1 HDAC2 HGF HLA-A HNF1A HOXB13 HRAS HSD3B1 HSP90AA1 ICOSLG ID3 IDH1 IDH2 IFNGR1 IGF1 IGF1R IGF2 IKBKE IKZF1 IL10 IL7R INHA MTOR NEGR1 NOTCH2 NTRK1 PAX5 PGR PIK3R2 PPM1D PTCH1 PTPRD RAF1 RHOA UGT1A1

Column: 12967_2023_4076_MOESM1_ESM.docx-0-INHBA
Caption: From November 20**1**  Additional file 1: Table S1. The 520 Cancer-related Genes Included in the OncoScreen Plus Panel
Genes (63): INPP4A INPP4B INSR IRF2 IRF4 IRS1 IRS2 JAK1 JAK2 JAK3 JUN KAT6A KDM5A KDM5C KDM6A KDR KEAP1 KEL KIT KLF4 KLHL6 KMT2A KMT2C KMT2D KRAS LATS1 LATS2 LMO1 LRP1B LYN MAGI2 MALT1 MAP2K1 MAP2K2 MAP2K4 MAP3K1 MAP3K13 MAPK1 MAPK3 MAX MCL1 MDC1 MDM2 MDM4 MED12 MEF2B MEN1 MET MGA MYC NAV3 NF1 NFKBIA NOTCH3 NTRK2 PBRM1 PHOX2B PIK3R3 PPP2R1A PTEN RARA RASA1 RICTOR
